Paper: PMC2927798
Source: Rummagene, which extracts columns of genes from supplementary tables. Genes are given as human symbols even where the study used another organism, and not in the table's order.

Column: NIHMS185914-supplement-3.xls-TabelleS1_to_be-Unnamed_2
Caption: 26. Sequences of PCR primer pairs used in the present study are listed in **Table S1**
Genes (16): AQP4 CAMK2D ENO1 ENO2 FGF2 FGF9 FGFR3 GFAP GJA1 GJB6 GLUL OXTR S100B SLC17A6 SLC1A2 SLC1A3

Column: NIHMS185914-supplement-3.xls-TabelleS1_to_be-Unnamed_10
Caption: 26. Sequences of PCR primer pairs used in the present study are listed in **Table S1**
Genes (21): AQP4 COMT DBH DDC FGF2 FGF9 FGFR3 GFAP GJA1 GJB6 GLUD1 GLUL MAOB MTA2 OXTR SLC17A6 SLC18A1 SLC18A2 SLC1A2 SLC1A3 TH

Column: nihms-185914.nxml--Symbol
Caption: values for each subject are significantly correlated with their respective qPCR cycle threshold values (**Table 3B**)  Correlation between gene expression validation methods for differentially expressed genes. Table A) Pearson correlations between microarray and qPCR expression data with correlation-associated p-values for C, MDD, and BPD subjects. Table B) Pearson r correlations between qPCR expression and ISH signal intensity data with correlation-associated p-values for C, MDD, and BPD subjectsGeneAQP4FGFR3GFAPGJA1GJB6GLULOXTRS100BSLC1A2SLC1A3TrkB
Genes (17): AQP4 ENO1 ENO2 FGF2 FGF9 FGFR3 GFAP GJA1 GJB6 GLUL GRIK1 IGF1 NEFL NEFM SLC17A6 SLC1A2 SLC1A3

Column: nihms-185914.nxml--A
Genes (10): AQP4 FGFR3 GFAP GJA1 GJB6 GLUL OXTR S100B SLC1A2 SLC1A3
